Paper: PMC7343612
Source: Rummagene, which extracts columns of genes from supplementary tables. Genes are given as human symbols even where the study used another organism, and not in the table's order.

Column: NIHMS1581982-supplement-1581982_Supp_Dataset1-7.xlsx-3a_Oncopanel_Gene_List-POPv3_gene_symbol
Caption: performed genome-wide expression profiling of 165 pairs of WT/Cas9 lines, using the L1000 assay6 (**Supplementary Data 1**)
Genes (440): ABCB11, ABL1, ABRAXAS1, ACVR1, AKT1, AKT2, AKT3, ALK, APC, AR, ARAF, ARHGAP35, ARHGEF12, ARID1A, ARID1B, ARID2, ASXL1, ATM, ATR, ATRX, AURKA, AURKB, AXIN2, AXL, B2M, BABAM1, BABAM2, BAP1, BARD1, BCL11B, BCL2, BCL2L1, BCL2L12, BCL6, BCOR, BCORL1, BLM, BMPR1A, BRAF, BRCA1, BRCA2, BRCC3, BRD3, BRD4, BRIP1, BUB1B, CALR, CARD11, CASP8, CBFA2T3, CBFB, CBL, CBLB, CCND1, CCND2, CCND3, CCNE1, CD274, CD79B, CDC73, CDH1, CDH4, CDK12, CDK4, CDK6, CDK8, CDKN1A, CDKN1B, CDKN1C, CDKN2A, CDKN2B, CDKN2C, CEBPA, CHEK1, CHEK2, CIC, CIITA, COL7A1, CREBBP, CRKL, CRLF2, CRTC1, CSF3R, CTCF, CTLA4, CTNNA1, CTNNB1, CUX1, CXCR4, CYLD, DAXX, DCLRE1C, DDB1, DDB2, DDR2, DICER1, DIS3, DIS3L2, DKC1, DMC1, DNMT3A, DOCK8, EGFR, EGLN1, ELANE, ELOC, EME1, ENG, EP300, EPCAM, ERBB2, ERBB3, ERBB4, ERCC1, ERCC2, ERCC3, ERCC4, ERCC5, ERCC6, ERG, ESR1, ETV1, ETV4, ETV5, ETV6, EWSR1, EXO1, EXT1, EXT2, EZH2, FAH, FAN1, FANCA, FANCB, FANCC, FANCD2, FANCE, FANCF, FANCG, FANCI, FANCL, FANCM, FAS, FAT1, FBXW7, FGFR1, FGFR2, FGFR3, FGFR4, FH, FLCN, FLT1, FLT3, FLT4, FOXA1, FOXL2, FUS, GALNT12, GATA2, GATA3, GATA4, GATA6, GBA1, GEN1, GLI1, GLI2, GNA11, GNAQ, GNAS, GPC3, GREM1, H3-3A, H3-3B, H3C2, H3C3, HABP2, HELQ, HFE, HMBS, HNF1A, HOXB13, HRAS, ID3, ID4, IDH1, IDH2, IGF1R, IGF2, IKZF1, IL7R, ITK, JAK1, JAK2, JAK3, JAZF1, KAT6A, KAT6B, KCNQ1, KDM5A, KDM5C, KDM6A, KDR, KEAP1, KIF1B, KIT, KLF2, KLF4, KLLN, KMT2A, KMT2D, KRAS, LIG4, LMO1, LMO2, MAF, MAFB, MAP2K1, MAP2K2, MAP2K4, MAP3K1, MAPK1, MAX, MBD4, MCL1, MCM8, MDM2, MDM4, MECOM, MED12, MEF2B, MEN1, MET, MGA, MITF, MLH1, MLH3, MPL, MRE11, MSH2, MSH6, MTA1, MTAP, MTOR, MUS81, MUTYH, MYB, MYBL1, MYC, MYCL, MYCN, MYD88, NBN, NECTIN4, NEIL1, NEIL2, NEIL3, NF1, NF2, NFE2L2, NFKBIA, NFKBIE, NFKBIZ, NKX2-1, NKX3-1, NOTCH1, NOTCH2, NOTCH3, NPM1, NR0B1, NRAS, NRG1, NSD1, NSD2, NSD3, NT5C2, NTHL1, NTRK1, NTRK2, NTRK3, OGG1, PALB2, PAX5, PAXIP1, PBRM1, PDCD1LG2, PDGFRA, PDGFRB, PHF6, PHOX2B, PIK3C2B, PIK3CA, PIK3R1, PIM1, PML, PMS1, PMS2, PNKP, POLB, POLD1, POLE, POLH, POLQ, POT1, PPARG, PPM1D, PPP2R1A, PRDM1, PRF1, PRKAR1A, PRKCI, PRKDC, PRKN, PRSS1, PTCH1, PTEN, PTK2B, PTPN11, PTPN14, QKI, RAC1, RAD21, RAD50, RAD51, RAD51C, RAD51D, RAD52, RAD54B, RAF1, RARA, RASA1, RB1, RBBP8, RBM10, RECQL4, REL, RELA, RET, RHBDF2, RHEB, RHOA, RHOH, RHOT1, RICTOR, RIF1, RINT1, RIT1, RNF43, RNF8, ROS1, RPA1, RPTOR, RSPO2, RSPO3, RUNX1, RUNX1T1, SBDS, SDHA, SDHAF2, SDHB, SDHC, SDHD, SERPINA1, SETBP1, SETD2, SF3B1, SH2B3, SH2D1A, SLC25A13, SLC34A2, SLX1A, SLX1B, SLX4, SMAD2, SMAD4, SMARCA4, SMARCB1, SMARCE1, SMC3, SMO, SOCS1, SOS1, SOX2, SOX9, SPOP, SRSF2, SRY, SS18, STAG2, STAT3, STAT6, STK11, SUFU, SUZ12, TAL1, TAL2, TCF3, TCF7L2, TDG, TENT5C, TERT, TET1, TET2, TFE3, TLX3, TMEM127, TMPRSS2, TNFAIP3, TOPBP1, TP53, TP53BP1, TRAF3, TRAF7, TRIM37, TSC1, TSC2, TSHR, U2AF1, UBE2T, UIMC1, UROD, USP28, USP8, VEGFA, VHL, WAS, WRN, WT1, XPA, XPC, XPO1, XRCC1, XRCC2, XRCC3, XRCC4, XRCC5, XRCC6, YAP1, ZNF217, ZNRF3, ZRSR2

Column: NIHMS1581982-supplement-1581982_Supp_Dataset1-7.xlsx-3b_SNV_analysis-Hugo_Symbol
Caption: performed genome-wide expression profiling of 165 pairs of WT/Cas9 lines, using the L1000 assay6 (**Supplementary Data 1**)
Genes (452): ABCB11, ABL1, ABRAXAS1, ACVR1, AKT1, AKT2, AKT3, ALK, APC, AR, ARAF, ARHGAP35, ARHGEF12, ARID1A, ARID1B, ARID2, ASXL1, ATM, ATR, ATRX, AURKA, AURKB, AXIN2, AXL, B2M, BABAM1, BABAM2, BAP1, BARD1, BCL11B, BCL2, BCL2L1, BCL2L12, BCL6, BCOR, BCORL1, BIRC3, BLM, BMPR1A, BRAF, BRCA1, BRCA2, BRCC3, BRD3, BRD4, BRIP1, BUB1B, CALR, CARD11, CASP8, CBFA2T3, CBFB, CBL, CBLB, CCDC107, CCND1, CCND2, CCND3, CCNE1, CD274, CD79B, CDC73, CDH1, CDH4, CDK12, CDK4, CDK6, CDK8, CDKN1A, CDKN1B, CDKN1C, CDKN2A, CEBPA, CHEK1, CHEK2, CIC, CIITA, COL7A1, CREBBP, CRKL, CRLF2, CRTC1, CRTC3, CSF3R, CTCF, CTNNA1, CTNNB1, CUX1, CYLD, DAXX, DCLRE1C, DDB1, DDB2, DDR2, DHX8, DICER1, DIS3, DIS3L2, DKC1, DMC1, DNMT3A, DOCK8, EGFR, EGLN1, ELANE, EME1, ENG, EP300, EPCAM, ERBB2, ERBB3, ERBB4, ERCC1, ERCC2, ERCC3, ERCC4, ERCC5, ERCC6, ERG, ESR1, ETV1, ETV4, ETV5, ETV6, EWSR1, EXO1, EXT1, EXT2, EZH2, FAAP100, FAAP20, FAAP24, FAH, FAN1, FANCA, FANCB, FANCC, FANCD2, FANCE, FANCF, FANCG, FANCI, FANCL, FANCM, FAS, FAT1, FBXW7, FGFR1, FGFR2, FGFR3, FGFR4, FH, FIP1L1, FLCN, FLT1, FLT3, FLT4, FOXA1, FOXL2, FOXO1, FUS, GALNT12, GATA2, GATA3, GATA4, GATA6, GBA1, GEN1, GLI1, GLI2, GNA11, GNAQ, GNAS, GPC3, GREM1, H3-3A, H3-3B, H3C2, H3C3, HABP2, HELQ, HFE, HMBS, HNF1A, HOXB13, HRAS, ID4, IDH1, IDH2, IGF1R, IGF2, IKZF1, IL7R, INSRR, ITK, JAK1, JAK2, JAK3, JAZF1, KAT6A, KAT6B, KCNQ1, KDM5A, KDM5C, KDM6A, KDR, KEAP1, KIF1B, KIT, KLF2, KLF4, KLLN, KMT2A, KMT2D, KRAS, LIG4, LMO1, LMO2, MAF, MAFB, MAP2K1, MAP2K2, MAP2K4, MAP3K1, MAPK1, MAX, MBD4, MCL1, MCM8, MDM2, MDM4, MECOM, MED12, MEF2B, MEN1, MET, MGA, MITF, MLH1, MLH3, MPL, MRE11, MRPS18C, MSH2, MSH6, MTA1, MTAP, MTOR, MUS81, MUTYH, MYB, MYBL1, MYC, MYCL, MYCN, MYD88, NAB2, NBN, NCOA2, NEIL1, NEIL2, NEIL3, NF1, NF2, NFE2L2, NFKBIA, NFKBIE, NFKBIZ, NKX2-1, NOTCH1, NOTCH2, NOTCH3, NPM1, NR0B1, NR4A3, NRAS, NRG1, NSD1, NSD2, NSD3, NT5C2, NTHL1, NTRK1, NTRK2, NTRK3, NUP214, NUTM1, OGG1, PALB2, PAX5, PAXIP1, PBRM1, PDCD1LG2, PDGFB, PDGFRA, PDGFRB, PHF1, PHF6, PHOX2B, PIK3C2B, PIK3CA, PIK3R1, PML, PMS1, PMS2, PNKP, POLB, POLD1, POLE, POLG, POLH, POLQ, POT1, PPARG, PPM1D, PPP2R1A, PRDM1, PRF1, PRKAR1A, PRKCI, PRKDC, PRKN, PRSS1, PTCH1, PTEN, PTK2B, PTPN11, PTPN14, QKI, RAC1, RAD21, RAD50, RAD51, RAD51C, RAD51D, RAD52, RAD54B, RAF1, RARA, RASA1, RB1, RBBP8, RBM10, RECQL4, REL, RELA, RET, RHBDF2, RHEB, RHOA, RHOT1, RICTOR, RIF1, RINT1, RIT1, RNF43, RNF8, ROS1, RPA1, RPTOR, RSPO2, RSPO3, RUNX1, RUNX1T1, SBDS, SDCCAG8, SDHA, SDHAF2, SDHB, SDHC, SERPINA1, SETBP1, SETD2, SF3B1, SH2B3, SH2D1A, SLC25A13, SLC34A2, SLX4, SMAD2, SMAD4, SMARCA4, SMARCB1, SMARCE1, SMC3, SMO, SOCS1, SOS1, SOX2, SOX9, SPOP, SRP19, SRSF2, SS18, STAG2, STAT3, STAT6, STK11, SUFU, SULT1A3, SUZ12, TADA3, TAL1, TAX1BP1, TCF3, TCF7L2, TDG, TERT, TET1, TET2, TFE3, TLX3, TMEM127, TMPRSS2, TNFAIP3, TOE1, TOPBP1, TP53, TP53BP1, TRAF3, TRAF7, TRIM37, TSC1, TSC2, TSHR, TSPAN31, U2AF1, UBE2T, UIMC1, UROD, USP28, USP8, VEGFA, VHL, WAS, WRAP53, WRN, WT1, WWTR1, XPA, XPC, XPO1, XRCC1, XRCC3, XRCC5, XRCC6, YAP1, YWHAE, ZNF217, ZNF276, ZNRF3, ZRSR2

Column: NIHMS1581982-supplement-1581982_Supp_Dataset1-7.xlsx-4a_Subclonal_expansion-Gene_Symbol
Caption: performed genome-wide expression profiling of 165 pairs of WT/Cas9 lines, using the L1000 assay6 (**Supplementary Data 1**)
Genes (274): ABCB11, ABL1, ALK, APC, ARID1A, ARID1B, ARID2, ASXL1, ATM, ATR, ATRX, BABAM1, BAP1, BARD1, BCL11B, BCL2L1, BCL6, BCOR, BCORL1, BLM, BMPR1A, BRAF, BRCA1, BRCA2, BRD3, BRD4, BRIP1, CARD11, CASP8, CBFA2T3, CBLB, CD274, CDH4, CDKN1C, CEBPA, CHEK1, CHEK2, CIC, CIITA, COL7A1, CREBBP, CRTC1, CSF3R, CTCF, CTNNA1, CTNNB1, CYLD, DAXX, DCLRE1C, DDB1, DDB2, DDR2, DIS3, DNMT3A, DOCK8, EGFR, EGLN1, EP300, EPCAM, ERBB2, ERBB3, ERBB4, ERCC1, ERCC2, ERCC5, ERCC6, ERG, ESR1, ETV1, ETV5, ETV6, EWSR1, EXO1, EXT2, EZH2, FAAP100, FANCA, FANCB, FANCC, FANCD2, FANCE, FANCI, FANCL, FANCM, FAT1, FGFR1, FGFR2, FGFR3, FGFR4, FH, FLCN, FLT1, FLT3, FLT4, FUS, GATA2, GEN1, GLI1, GNA11, GNAS, H3-3A, H3C2, H3C3, HELQ, HFE, HNF1A, HOXB13, HRAS, ID4, IDH1, IL7R, ITK, JAK1, JAK2, JAZF1, KAT6A, KAT6B, KCNQ1, KDM5A, KDM5C, KDM6A, KDR, KEAP1, KIF1B, KIT, KLF4, KMT2A, KMT2D, KRAS, LIG4, LMO2, MAF, MAP2K2, MAP3K1, MAX, MBD4, MCL1, MCM8, MDM2, MDM4, MECOM, MED12, MEF2B, MEN1, MGA, MITF, MLH1, MLH3, MRE11, MSH2, MSH6, MTOR, MYBL1, MYC, MYCL, MYD88, NBN, NEIL1, NEIL2, NF1, NF2, NFE2L2, NFKBIA, NFKBIZ, NOTCH1, NOTCH2, NOTCH3, NPM1, NR0B1, NRAS, NRG1, NSD1, NSD2, NSD3, NTRK3, NUTM1, PALB2, PAXIP1, PBRM1, PDGFRA, PDGFRB, PHOX2B, PIK3C2B, PIK3CA, PML, PMS1, PNKP, POLD1, POLE, POLH, POLQ, POT1, PPARG, PPM1D, PRF1, PRKAR1A, PRKDC, PRSS1, PTCH1, PTEN, PTK2B, PTPN11, PTPN14, RAC1, RAD50, RAD51C, RAD52, RAD54B, RASA1, RB1, RBBP8, RECQL4, REL, RET, RHBDF2, RHOA, RHOT1, RICTOR, RIF1, RINT1, RNF43, RNF8, ROS1, RPTOR, RSPO2, RSPO3, RUNX1, RUNX1T1, SDHA, SETBP1, SETD2, SF3B1, SH2B3, SH2D1A, SLC34A2, SLX4, SMAD4, SMARCA4, SMARCB1, SMC3, SMO, SOCS1, SOS1, SOX2, SPOP, STAT3, STAT6, STK11, SUFU, SUZ12, TAL1, TAX1BP1, TCF7L2, TDG, TERT, TET1, TET2, TMEM127, TMPRSS2, TNFAIP3, TOPBP1, TP53, TRIM37, TSC2, U2AF1, USP28, USP8, WRN, WT1, WWTR1, XPC, XRCC4, ZNF217, ZNRF3

Column: NIHMS1581982-supplement-1581982_Supp_Dataset1-7.xlsx-4b_Nonsilent_proportion-Gene_Symbol
Caption: performed genome-wide expression profiling of 165 pairs of WT/Cas9 lines, using the L1000 assay6 (**Supplementary Data 1**)
Genes (113): ABCB11, ABL1, APC, ARHGEF12, ARID1B, ATM, ATR, BCL6, BRAF, BRCA2, BRD3, BRIP1, CASP8, CBFB, CDC73, CIC, CIITA, COL7A1, CRTC1, CTCF, CUX1, CYLD, DICER1, DNMT3A, DOCK8, EGFR, EGLN1, EP300, ERCC6, ERG, ESR1, ETV4, ETV5, ETV6, EWSR1, EXT1, FANCD2, FANCI, FAT1, FGFR1, FGFR2, FIP1L1, FLT1, FLT4, FOXO1, GEN1, IGF1R, JAK2, JAK3, KDM5A, KDR, KIF1B, KMT2A, KMT2D, KRAS, MECOM, MET, MGA, MLH1, MRE11, MSH6, MTOR, MYB, MYBL1, NCOA2, NFE2L2, NOTCH2, NOTCH3, NPM1, NRG1, NT5C2, NTRK2, NTRK3, PAX5, PBRM1, PDGFRA, PDGFRB, PIK3CA, PIK3R1, POLD1, PPARG, PRKDC, PRKN, QKI, RAF1, RASA1, RB1, RBBP8, RET, RHOT1, RICTOR, RIF1, ROS1, RSPO3, RUNX1, SETBP1, SLX4, SMARCE1, SMC3, SS18, TCF3, TERT, TMPRSS2, TP53, TP53BP1, TRIM37, TSC1, TSC2, TSHR, WRN, WT1, WWTR1, YWHAE
